Gene lists read by software from the paper's tables and supplementary files (Rummagene). Names were converted to human gene symbols, whatever the organism studied; row order is not kept.

Genes (16): AURKA, BAG1, BCL2, BIRC5, CCNB1, CD68, CTSV, ERBB2, ESR1, GRB7, GSTM1, MKI67, MMP11, MYBL2, PGR, SCUBE2
Column: ol-22-05-13032.nxml--A_Proliferation_group
Caption: of the 16 cancer genes between the PMBC and MMBC groups are shown in **Table VII**  Comparison of individual gene expression levels of the 16 cancer genes from the 21-gene RS in patients with PMBC and MMBCGene nameCCNB1AURKAMKI67MYBL2BIRC5B. Invasion groupMMP11CTSVC. ER groupSCUBE2BCL2ESR1PGRD. HER2 groupGRB7ERBB2E. Independent groupCD68BAG1GSTM1

Paper: PMC8442227
